Paper: PMC10789785
Gene lists read by software from the paper's tables and supplementary files (Rummagene). Names were converted to human gene symbols, whatever the organism studied; row order is not kept.

Column: 42003_2024_Article_5764.nxml-Table_2-Predicted_interactionc
Genes (7): TLR8, SLCO4A1, PIK3R4, PRP4K, FAM111B, TRIB1, SGK1

Column: 42003_2024_Article_5764.nxml-Table_3-Locationd
Genes (40): FNIP2, HOOK1, SH3BP2, IFNGR2, HSD11B1, CPT1A, CHST11, SGK1, VWCE, CUL4A, SLC2A3, FXYD5, MAP3K7CL, TNFRSF1A, ATP10B, TEX2, PLXNA2, LPL, CTSB, HIF1A, CCRL2, ARID4A, BCL2A1, TG, SOD2, TREM1, BCL6, CXCR3, MBP, FGGY, CLIC4, NID1, IER3, PDCD1LG2, PTPRJ, UBE2V1, LAMB3, BIRC3, LITAF, CSF2RA
